Paper: PMC12098755
Source: Rummagene, which extracts columns of genes from supplementary tables. Genes are given as human symbols even where the study used another organism, and not in the table's order.

Column: 41522_2025_716_MOESM1_ESM.pdf-20-Gene
Genes (11): CAMP CLDN2 CXCL8 GAPDH HPRT1 IL10 IL6 MT-CO2 MUC2 OCLN TNF
